Gene lists read by software from the paper's tables and supplementary files (Rummagene). Names were converted to human gene symbols, whatever the organism studied; row order is not kept.

Genes (7): S100A10, GP9, GP6, GP2, GTPBP1, CD36, GP5
Column: 41927_2018_Article_37.nxml--GP
Caption: Table **3**  Demographic characteristics of participating general practitionersGP1GP2GP3GP4GP5GP6GP7GP8GP9GP10GP11

Paper: PMC6390779
